Paper: PMC10104878 (part 46 of 99)
Source: Rummagene, which extracts columns of genes from supplementary tables. Genes are given as human symbols even where the study used another organism, and not in the table's order.

Column: 41419_2023_5788_MOESM3_ESM.txt--Unnamed_209
Caption: on five independent GBM expression datasets for all the human TFs [33] (Supplementary Table **S2**)  Supplementary Table S2
Genes (619): PAX1 SHISAL2A MGAT2 GDA OASL MARK2 COG1 NBEA TSGA10IP IFNL1 PAX9 DLG4 CXCR5 AURKC SNX2 CSTF2T CSN2 ADRB1 LSMEM2 LRCH4 PDZD7 CLIP4 CTSA EIF3E SHH ZNF821 ZBTB18 LOX SLC22A1 TGFBI SERP2 USP42 SLC33A1 SVIL SMCHD1 AKAP8L H2AP YY1 DNMT3B DENND11 AIMP1 PPAN CCDC42 CACUL1 ZNF540 USP34 GID4 MCM8 RANBP1 ZNF264 SIRT6 CD6 SART3 TOX3 IAPP MAGEC2 ADAD1 MYH4 ZNF287 PTGR1 APOBEC3C UCN3 RING1 SBF2 MAP4K2 PTPN4 SCN1B ATP2B2 TLR8 HLA-DPB1 SLC16A4 SEC31A UNC5A MYL9 STK32C COL11A2 TRA2B MYOZ3 MAPK10 SLITRK5 GHSR DHX38 KLK14 PYM1 ARF4 LAMA5 CIMAP2 UTP25 MAP2K2 HNRNPC TTC3 BMF MED24 NRL PNMA8A FN1 ZFP69B RNF4 NAALADL1 TMPRSS2 NEU3 GH2 TSSK2 CENPC TPSAB1 MTRES1 VGF KLF9 UBR3 NCR2 TXNDC12 MTREX GFPT1 ESR1 ZSCAN10 COA7 RNPC3 HOXD3 SEC31B PRPSAP2 A1CF GBX1 ANO6 RBCK1 TNXB PPP2R5D HMGCL PTPRC FOLR1 PAPOLA GABPA OBP2A PRM2 PDCD1 NPDC1 PEPD CEL SYNM HDGFL3 MNAT1 OR10A5 PTBP3 KIAA1614 PHF21A TREX2 OPA1 STAM2 CCR1 SCNN1D SLC25A29 CELSR2 HMGCS1 PTP4A1 THOC2 TRIM49 MNS1 COQ7 UBQLNL ATP6V1G2 PABPN1 TMEM106B CDKL3 CRNN FBXL14 FJX1 LPGAT1 GPLD1 RAC2 CGGBP1 DAP GDF3 KCNH5 TRIM26 ARHGEF26 JARID2 GK5 SH3GLB1 TMPRSS11D MYNN CNRIP1 CENPI GEMIN7 IFT122 POLRMT SARDH KDM4B TCF7 NKTR PSD3 LSAMP GSTT4 SMCP PPP1CC POLR2K RAB11B ARF3 P4HB GLYAT DIPK2B GNE CA12 ZNF485 GABRB2 TAF6L NTF3 ERMN SMARCA2 CSE1L TIPIN PRAC1 CLDN7 LHX3 CBLB VPS25 DLL1 PIP4K2A PDX1 JDP2 MSH4 KCNJ15 RUNX1 HSPG2 MESP2 VAPA RGS18 CHTOP TNFRSF19 BLVRB SKIDA1 ST3GAL1 AQP2 FAM120A DGKZ SUGP2 HMGCR GP9 ZAN TENT5A DCAF8 NUTM1 CDH15 TAF8 ANGPT4 SEC14L1 ENAH FAM3A DVL3 PPARGC1B TRPC4AP TULP2 ZNF143 NEUROD4 BCL2 BCDIN3D NCOA2 ZNF260 S100A2 SLC8B1 ZNF383 CHST6 DRC12 BMP2 KISS1 DTX3 RUNX2 PUS7 RAB6A RAB11A LSS ZNF528 CSNK1A1 TARDBP MICALL2 GIPR NOS2 ANKLE2 ST8SIA1 RPL4 SHMT2 AIFM2 PDLIM5 COPS8 PITPNA SLC25A19 MED30 TMEM248 S100A4 RPL3 GRHL1 FAM76B CD34 ADAM33 VPS33B WFS1 LSM8 FANCC ITGA10 RBP7 C6orf52 WDR47 TCP11 UPK1B REX1BD SNX30 THAP12 WARS2 C2orf68 CRY2 PTGFRN RIMKLB FAM184B NPAS1 MCRIP2 SPAG6 EPAS1 GIPC2 TUB CAPN2 RNF39 B3GNT5 NKX2-1 C5 PRPF39 TCERG1L ANKS4B KLK5 CD247 ADPRM TTC27 MLN TFEB MAP4K1 ZFAND6 FUT2 EIF4A1 PHOX2A KNG1 SLC41A1 MXRA5 MEOX2 AHSP P2RX2 RAP2B GSN PRR15 SEC14L3 DDX60L RRAS HAMP GSG1 KIZ DNER GNRHR ZNF133 HPN KCNH6 CBARP CARD19 CEBPZ PTGER4 BTG4 ZNF354A B4GALNT2 MORC2 GRSF1 MROH7 MED1 CLNS1A PODXL2 RILP KCNN3 PERP COXFA4L2 CYP1A1 ELMOD3 SIGIRR TMBIM1 SLC15A3 GRIN2B CAMK1G DSC3 CYP2A6 DEPDC5 UBR5 DUSP26 PSMA5 GMPR ICOS JUND PRRT2 RASSF4 LAS1L MASTL TBP ZNF587 CPNE7 ANKRD17 MYH8 YIPF4 TRPV1 NCOR2 NEURL2 FNDC3B XK CARD14 MRPL28 DPM2 INAVA GHRH RITA1 RAPGEF1 CST8 FAM161A CAPN14 FLT3 SUPT5H DEF6 ANKRD11 ACTL6A NCAM1 PA2G4 TRA2A ERCC6 TAPT1 TADA2A PRSS36 NEDD4L NOTCH1 NFRKB PCDHB5 NPC1 KCNN2 TLX3 SPN ATP9B HES6 LETMD1 TBCCD1 ZNF93 KCNC1 SIGLEC7 PRC1 ZNF784 RHOBTB3 NFATC2 KIAA1586 PLEKHG6 SENP3 ACSBG1 CD19 PTTG2 KCNJ3 ZZEF1 RCOR3 LMNB2 POU2F2 PRSS22 TNFRSF11B SLITRK2 DCXR SRSF3 HLA-A HEATR5B TNC KANK2 BLTP2 ELMOD2 CSNK1G3 FURIN NOX1 EMSY SPDEF ZNF823 ZKSCAN4 CLDN6 GNL3 THRB WNT11 ZNF689 COPS2 TRAF3 CYP8B1 SLC2A4RG CTIF NECTIN4 THG1L ZNF25 SRGAP2C ATP5MF LY6G6D LMF2 PHKG1 GJD2 SLC13A2 RGR EPHB4 KANSL1 LMOD3 CCDC102B CD79A OS9 GLP1R GLIPR1 ESRRA HIVEP2 NLE1 SLC6A11 ROBO4 ALKBH7 MTFR1 RBPJ CDC5L GTF3C3 B3GNT3 RTL10 ZNF579 VPS37D GNAI3 SASS6 GRM8 NOP9 CCDC90B TGFB3 KCNH4 CLASP2 COMP KDSR COL27A1 UBE2D4 ESPNL TCF15 CAVIN1 SLC2A9 ADRA2C ZNF506 SLC37A2 RGS10 CRYBB2 COL4A4 CYP20A1 SPATA31H1 ZBTB7B LMOD2 MPL IFI35 TGFB1 HLTF ASNSD1 PPIC MYL11 TXLNA FAM32A IRX5 MPHOSPH9 ZKSCAN1 PIMREG TONSL KRTAP4-12 DYRK1B IL2 CEP350 FBLN1 SEC24D ZNF483 MOB1A RIPPLY2 DRP2 SREBF1 UBE4B TARS1 KIF3C PKM PYGM EDC3 PLXNA1 SCUBE1 IGL HAT1 PKN2 IFT56 ZKSCAN5 KXD1 DHX15 CHRNA3 MRPS10 DNAJB9 EDDM3A EHMT2 MAMLD1 CARMIL1 PRKG2 ZNF141 CD160 MS4A2 KAT8 KLHDC2 MGAT5 PRTFDC1 PML NF2 PRKCG PGS1 CCDC146 ONECUT2 BEX5 CDH13 SV2A DPM1 CA7 ZFC3H1 FRMPD1 R3HDM1 PIK3C2B TSTD2 ZNRF4 ADAD2 ADAMTS15 PDC HDAC4

Column: 41419_2023_5788_MOESM3_ESM.txt--Unnamed_210
Caption: on five independent GBM expression datasets for all the human TFs [33] (Supplementary Table **S2**)  Supplementary Table S2
Genes (608): SP100 HYCC2 ZMYND15 VPS13A SPIDR ELN RPL22 HRH3 CALD1 STARD3NL SF3B1 BRD8 GHRHR FUT7 TPSG1 EPHA2 RFTN2 GNA15 DST ITPR3 NPR1 PM20D2 GUCA2B CRYBB2 KCNIP2 ZP4 OR2A4 GP2 SLURP1 SLC16A11 RCHY1 LEMD2 SLC68A1 LTBR DUOX1 SPPL2B KDM3A SIPA1L3 RAB1B SLC30A2 YJU2B RRP8 GPC2 CA4 RHBDD3 GSDMD MEP1B IARS1 GDF15 VPS25 MS4A4A RPS6KA2 ZNF93 LILRA2 PFKL CBLL2 PPM1G PMFBP1 HOMER1 MROH2B AHCYL1 MGAT3 CD7 HEBP2 SPATA7 HMGCS1 EZH2 KCNE3 MAGEF1 LMF1 VARS2 PRKRA CSMD1 C12orf43 WAPL IFNGR2 LRATD1 PML MFNG BMPR2 PFKFB2 TEF SLC30A5 C2orf42 USP2 FNDC8 CSNK2A2 NAA50 TRA KLHL35 ZNF318 TNK1 NMT2 PIANP UBE2L6 TMEM92 TM4SF4 MMUT KCNE1 CLDN11 MUC13 IDUA KLHL24 FNDC7 IL19 KLK5 ATXN7L2 TENT5C NAA40 NISCH CHD7 SLC39A8 CLDN18 TAF5L TYR AGPAT3 HSF4 IL17A ANAPC5 DERA FOXA2 MPST HMGXB4 SH3YL1 ING3 OPA1 USP21 SARDH VIL1 MZF1 CBFA2T2 TIE1 ZNF32 CD79B RNF125 NDUFS1 GART PPP5C H2BW2 PLP1 EVC2 CRX SNX20 ERCC3 ACSS3 RPGRIP1 CCT8 STX11 ZNF700 ST6GALNAC4 MVK SEMA6A QSOX2 NPTXR BMPR1A MRTO4 GPR162 KCTD3 RPN2 FUT2 EPHB3 ONECUT1 PSG5 KEL CLASRP MOB1A CCDC116 CAMSAP1 PPP4C PITX1 DGKI MST1R GLS2 CRAMP1 SERPINA4 GOLGB1 NDRG3 LUC7L2 ASRGL1 MGP ARHGAP9 UBR2 GOLGA3 PRKD1 PRPSAP1 SLC5A8 FBXL18 KCNIP3 IGFALS B3GNT6 CEP164 ALDH18A1 PTPN23 SFI1 ZBTB5 HAPLN1 ENTPD5 BCL3 GJA8 ELL2 RFX4 SUV39H1 AKT1S1 SH3PXD2B GP9 CBL ZC3H8 CLK2 SCT TCF4 EIF3L PPP1CA PSMB2 ANKRD34C ATG2A RBBP9 ZNRF1 LHX5 RTN3 HIP1 MINK1 CIMAP1D ERP44 RNASE6 AKAP8 TINCR PTEN CANT1 CABP5 SUN1 MCU PAPSS1 PARPBP TAF4 KCNB1 MTG2 SERP2 SOAT1 SLF1 PRELID3B RPS6 TESMIN CDHR2 PRR3 SLC25A24 ETV2 TBXT ZNF665 MIGA1 NOS3 CHST2 CALHM2 ALDOB CAMSAP2 PPP2R2B BBS1 FNDC3B LRRC58 SS18 SRSF6 CLEC4M DDX5 PSPN C1orf56 LMO7 LAMB2 PLA2G4F GSTA1 LRP2BP GTF2E2 CRH ZNF662 MEGF9 C1orf53 HTR1A ZNF607 TGM3 KCNJ12 MAP3K20 ZNF426 SLC13A2 VGLL4 BSND B4GALT1 ICAM1 EML5 KLRC3 STAM2 ZBTB47 SPIB NPC1L1 ZNF85 UBXN4 GIPR PSAP DMPK ZNF625 THRAP3 TMEM97 ZNF548 ZSCAN10 TRIM45 ARHGEF26 PHF8 REV1 NR1D2 KLF4 SERBP1 PDX1 SYPL2 GALR2 MUC3B YJEFN3 IGLON5 PODXL2 PLEKHH1 FYB1 SEZ6L SPAG4 HLA-C DNASE1L2 ZNF696 RNF220 PPM1E PDXP PTGES DNM3 RFWD3 IGLL1 PLAC8L1 YBX2 SIGLEC7 CIMIP4 AP2B1 BLZF1 SNX13 CHGA FASLG TEKT5 GNB2 MROH7 ZBTB49 SASS6 PCOLCE PRPF31 MMGT1 TJP3 SAP30 ZC3H11A COL9A3 ANAPC10 PI4K2B PATJ RAB5C PER1 SH3BGRL FBXL19 SLC28A1 KIF21A KLHL5 FSCN3 RNF31 NAB1 MOB4 BST2 PIK3CD NOL11 SIGLEC9 MCPH1 ANXA11 RBFA THBS1 LRP10 MYBL2 TBC1D12 MIA PANK1 ZNF551 ANAPC2 KNCN PARP2 GPR173 PHKB ZNF471 SLC25A1 OTUB2 CLCC1 MISP ASNSD1 TCF20 RAB14 RGS10 RNF112 CEP78 JUN PRPF38B NDOR1 CELF1 ITGB3 MRPL28 LRRC4C TP63 SNAP91 IFRD1 CD244 LY6G6C KCNN1 SORT1 RHOF ZNF512 NCLN ZNF566 CBX4 DNAJB12 KLK13 CASP10 MCL1 UBXN2B RDH16 KCNE2 RPL30 SULF2 IRF3 LY6D KRT13 CDH16 MAPK12 ATP6V1G2 FNDC5 ADORA3 OLFM3 VPS29 UTP23 H1-5 CTTNBP2 OR51E2 PHF19 TRIM17 UPK2 FAM178B TRIM50 MIB1 TRIAP1 LEF1 WWP1 NIPAL2 CPA5 ATF5 NRAP G0S2 TCF25 ZNF692 ASPN WIZ TNPO1 MAP2 STAU2 COL28A1 EIF1AX TSPYL6 PIP4K2B NR2C2 CPQ SNRPD1 SPRYD7 YAE1 DNAJC18 CSNK1D AGO1 PSMF1 CAPN13 GLRA1 GARIN4 S100A4 MAPK14 OR10H2 COL9A1 CIROZ SERPINA6 SRPRA EIF1AD TMEM127 ATN1 VWA7 FAM163A G3BP1 THOP1 KHDRBS1 GPATCH4 CLDN17 ZC3H7B GTPBP10 DRAM1 TMEM177 PPIB KCNK7 CDH4 F2R CD14 ANKRD26 TNFRSF8 CD58 ZNF195 HAVCR1 HNRNPA0 LRIT1 SRSF5 COA4 CHRNA4 FAM124A SHPRH TLR3 GPRASP1 ENKD1 MED6 CXCL2 PRAMEF12 FZR1 FN3K ELK1 NEGR1 KCTD4 PDE6C ELL DGKE NEU3 KPNA5 PTBP3 NFIC FPR1 JDP2 ESR2 CDCA7L LRFN5 ZNF664 KRTAP8-1 KLHL20 CYFIP2 PRR13 SLC35A3 PCED1B TBX21 VEGFC LTK RBM12B NMBR SCG5 ZNF34 TMEM131L IL34 CEP72 UBAP2L NTN1 PRRG2 NCS1 C8B PRR18 PUM1 TSGA13 EID2 KRT83 PRDX5 GUCA1A GHSR AMH PTGER3 WDFY1 FAAP24 CLEC7A CACNG4 TAPT1 MYH13 EEF1AKMT3 CCL4 SPATA31G1 ADAMTS1 HAND1 EIF4A2 NTHL1 PABIR1 RCOR3 HIPK4 TUT4 SMDT1 KIF20B ZNF7 TNRC6B PSTPIP1 HTRA2 DENND4B TAB1 MRPL46 NOLC1 NCR2 ARID2 RCOR1 P2RY13 C1orf198 SMARCA5 PATZ1 SNTB2 NECTIN1 MASP2 ALG8 MBD5 SEC31B MMP11 TET3

Column: 41419_2023_5788_MOESM3_ESM.txt--Unnamed_211
Caption: on five independent GBM expression datasets for all the human TFs [33] (Supplementary Table **S2**)  Supplementary Table S2
Genes (623): NKD1 SH3GLB2 SLC28A3 PDCD1LG2 ANGPT4 KIAA0513 ULK3 LBX1 PLK1 CRYGC OPN1SW DEPDC1B GIT2 CD247 PRR5 SP100 PWWP2B ZNF572 TTC17 KLK2 CST1 GNPTAB TLN1 SPICE1 SLC35B2 TET2 PRPF38B ATAT1 ELL TPSG1 GPR132 ZSCAN1 ADAM15 DEFB1 FSTL4 KCNS1 GPR62 SASH1 GHITM CYP4F8 FUT6 OLFML2B HEBP1 RAB2A CMTM4 BPIFA2 SHMT2 SIGLEC6 ZNRF4 CELF3 ACAT1 CAST CSNK1G2 ZNF626 DCSTAMP GNMT EBAG9 MTCL2 RHOD SSR1 PDK4 VGF SLC35D1 IL19 NACA ZNF573 GMEB1 LMTK3 TNFAIP3 LY6E SLC9C2 HLA-DRA CALCA IL7 CA7 ERGIC2 SMPDL3B MTREX SERBP1 GAD2 BPIFA1 SPMAP2 OTUB1 C1orf174 KRTAP11-1 TBC1D24 IQCE PTPRJ ELMO3 TSPAN6 HMGCS2 RBBP7 GPR158 TTF1 KIFBP SGPP1 PHEX TCF3 DCAF6 RCBTB2 GTSF1L MRPS2 GOLGB1 HDHD5 ECSIT PCBP1 RPL30 TRERF1 CD4 F2R DMWD PAQR7 UBALD2 CYP2E1 CDHR2 NR0B2 LAPTM5 IQGAP1 LAMP2 NOVA2 RAB6B LARP4 DSC1 MYL3 MS4A12 ACAP1 EIF3L GNE RPGRIP1L PTK2 TNK2 PATJ ACACA NDRG2 AP3M1 KIAA0753 OR51I2 DPP7 S100A4 UBR1 TGFBRAP1 RCE1 ZNF562 NEMP1 FBRS RXYLT1 HDGFL3 TTC27 SLC2A4 EDNRA PRPF6 TIA1 ARHGAP4 HRH3 ADK RPS6KA1 PRKAB1 AKAP6 STX6 GAS1 SDK2 WFDC12 MEOX1 RRAGB GALNTL5 MLLT11 ZNF462 MBD5 UBQLN3 ADGRB1 GPR137 ZNF14 F2 ARL3 HSBP1 IL6ST USP28 HINT3 GP9 APBB2 SAPCD2 SLC25A29 SHANK2 SEMA3F ZYX RAB10 RAF1 VANGL2 KDM3A SEC31A LEFTY1 ACTL6B ANXA2R PRRC2C LRRC57 RPL24 SCRIB SKIC3 TIGD2 S100A2 FAM163A ASMT PRODH2 OR10J1 VTA1 SS18L1 FICD RSRC2 HTRA2 MSN CEP164 P2RX2 ATP7B PIP5K1A HARBI1 CYSLTR1 FBXL16 SNAPC1 PSMA3 ATP6V1B1 KIAA0586 IGFALS DGKB ZNF566 PLEKHJ1 KNCN ANKDD1A GALM RNF181 RIMKLB CD58 IRS4 GDF15 GTPBP1 PLTP KIZ SPOCK3 TJP3 PMM2 IGHMBP2 ELOF1 PJA1 SLC6A9 TCOF1 KHK OTULIN ABI3BP GARIN4 ADAM22 SPATA46 LYPD4 FLNA GPR27 MSMB ARAP3 PHGDH UGT3A1 SLC8B1 SLC51A RNF103 LAMC1 ETNK1 ZFR2 NFATC3 SLC35A1 MED24 SPDYE1 NLGN3 GJB3 IMPACT NELFA NIPAL2 CLIP3 DNASE1L3 GNG4 ASPHD1 MTNR1B DHODH DES PPP1R15A LZTR1 APOA1 DBI MTRFR NCR1 GJB5 SRGN TM9SF4 IMPDH1 ZNF614 SRSF7 KLC1 OR2F2 GINS4 TRPV1 NECAB3 DDX54 GJA9 ZNF560 NEU3 MUC5B FOXI1 ZNF451 PHF14 SPATS2 DLL3 SLAMF9 S100A10 SPEG CRB2 CFAP410 INSL3 CEP192 KCNH4 IRGC ODAD1 NPR1 SPINK5 KCNH3 MINK1 TRIM26 CDCA4 SMAD6 RECQL5 LPCAT2 ENTPD4 PRR14 DICER1 SPDEF PPIE NFU1 FEZ2 KYAT1 KRTCAP3 SBNO1 PLA2G5 DTX3 PLOD2 SYNGR4 MMP11 TUSC3 PRPSAP2 SAMD4A PVR CRACR2B NSG1 PIM2 NOL11 RHOQ MRPS14 MEGF11 NPBWR2 ZNF696 SPX NUP205 CCDC86 ZEB1 CASP2 POLD2 PGBD1 GJC2 COPG2 TSN CLPX KLF12 BRF1 ASB10 RHOXF2B ZMAT1 FAM124B ZNF219 MTAP CXCR3 PFKL PYY TUT4 PTX3 NOTUM DAZAP1 RPL18 PROCA1 SMYD2 ZNF599 ACVRL1 DZIP1 GALK1 DCAF8 RLN1 SUMO1 COA5 SLC16A5 NEUROD6 REC8 KIF3C PCBD2 TMEM214 ZNF107 ANLN BLZF1 WIPI1 KCTD15 LINS1 GRM1 HEYL DMPK CIAO1 GPR135 PITPNC1 UBE3C KCNJ3 SEC24C LAD1 ADAD2 TNNI1 CREBZF SLC6A2 MBNL1 RHOF RAPGEF4 GNB2 TSPAN12 APOBEC3G GAMT DENND2C ASB16 C5orf22 TRIM42 LRRN3 CAVIN1 ARID4A LARGE2 ZNF662 TFPT ZNF439 ALCAM DOLPP1 KCNJ1 KDELR1 TBX3 MTNAP1 FBXO5 EIF3A IKZF4 SP3 MOS MUC13 SYTL2 GFOD1 CDK17 MRPL2 THOC2 UBA2 RIPPLY3 ANKRD12 GSTA1 GUCY2C CHAC1 COL11A2 DHRS7 MAB21L4 LALBA TNRC6C SOCS1 TONSL COA4 SYK CNPPD1 ZNF223 SLC22A6 PKDREJ PTCH2 DOK6 DEFA6 RGS10 ZFYVE21 FCRLB SSBP2 GATA1 CLEC5A SNRPE NCOR2 EIF3H GFAP TFAP2E ZSCAN26 MUC2 KLHL22 C11orf68 CYP2C18 MATR3 SHMT1 KRAS ATXN3 SYT12 PAM TTC23 NAA15 HLX ICE2 CLIC3 ANAPC5 MTHFR MAF1 MGST1 ZNF142 NAP1L1 AKT2 TRAPPC9 H1-6 SYTL4 MIEF1 TSKS BTAF1 CDH15 VPS52 ZSCAN22 CUL4B CD46 NCR2 COX19 MAK16 AOC2 ATP4A ADAM32 PPP1R2 FEV VRK3 LPXN GCLM TNFRSF10C CLDN16 FOXN1 SLFN11 SLC29A3 SF3A1 IGFBP2 HID1 IL37 DUS2 SELPLG SORT1 SYPL1 CPA1 CSE1L GSTCD B3GAT1 GPATCH3 CCDC14 SCGB1A1 TRMT2A LY86 FASLG DENND4C SHD PRR35 HSPBP1 PSMB8 BMP2K AKAP1 BCAM MYL11 CDA EXTL2 VCAN CAPN7 PRMT5 C1orf54 RDH11 GNB4 PDCL ETNK2 OXT USP19 NEU4 PTGES2 ZNF559 DMBT1 ZNF775 IFITM3 IL25 CENPV TLCD3A ANKRD10 MICB SLC4A10 DUS3L SERPINF2 RNF186 ECHDC2 RAD17 CSTA NMUR1 ZNF607 SLC39A5 S100A13 CLEC4M BORCS6 PAFAH1B3 GUCY1A2 TMEM63C RSPRY1 RNF13 SLC2A1 KCNE1 NKX1-1 RHBDL1 GCDH GPR31 C14orf180 C6orf47 THSD7A HMGA1 ESRRB PCGF1 TADA2A CTSB PGR KCTD7 DHX58 SIRT1 TMEM59L PON1 CHRNB2

Column: 41419_2023_5788_MOESM3_ESM.txt--Unnamed_212
Caption: on five independent GBM expression datasets for all the human TFs [33] (Supplementary Table **S2**)  Supplementary Table S2
Genes (605): RAVER1 EPS8 SNX12 RPGRIP1L MANF PTPN7 HEATR1 PRKD3 NOL7 EPB41L5 TCTN1 RBPJL GYS1 TAPBP DDX4 HOXB6 ATP5MC2 KIF26B ATP2A3 FBXO41 ADGRG3 MAP1S RARB RPS3 ZNF408 TMEM106B ARHGEF16 OTUD7B DNAJC5G B3GNT6 FAN1 GLRA2 TXLNA CACNA1C RRAGD GPR135 OGG1 RBM4 DACT1 NAT10 HMG20A RNF111 TASOR2 ZBTB11 SAMHD1 COX19 EPS8L1 APOC3 EIF3M SMAP2 ITGA5 SPAST UTF1 UBALD2 SLFN12 KLRC3 VWA7 TNFAIP6 RIC3 MSC TMEM8B MEAK7 CHRNB3 SPATA31E1 GLI3 CD28 SLC2A3 RETREG1 BPIFA1 ERBIN TRA2B ZNF300 CAMK2B ANKRD46 RIMKLB ZBTB7A TRAF4 TMEM165 PIK3C2G KCNS2 RITA1 GEM ZMIZ2 SMR3B ZSCAN12 LY96 KRTAP19-3 SPDEF DNAAF3 ARHGAP12 NPY2R MRPL44 CDA NCBP1 PTGDR CA5A IRAK3 NPR3 WDR3 UNC5B INSL3 TTC39A EIF4E2 FUCA2 INTS11 SDF4 SYT7 LIMK1 RPL4 ACTR6 PPP1R12A GPR20 SLC6A11 PTRH2 ZNF425 BFSP1 CYP51A1 SMC3 TRIP10 CXXC4 NPPB LHX3 SZT2 C1orf116 RBM5 ZNF594 HSCB FLRT1 MYOZ2 RNASE7 RPL37A SAMSN1 OCRL TMEM121 MTF1 SYVN1 PDCD5 SEC24C HLA-DRB1 ERCC6 NUDT9 ZNF133 PPIB KREMEN2 HBE1 RAE1 DDOST EFNA4 GNMT PI4K2A EEIG2 OPA3 RND1 POU5F2 TTC31 SEMA7A EXTL3 BAP1 C22orf31 MICU1 NUDT18 OR10J1 DRD2 AMBN PTPN14 DERL1 SLC30A6 BEX4 STRIP1 SF3B1 PDCD4 RSBN1 CALR DNAAF1 STOX2 PPIL6 OTUD3 ANGPTL7 DMD USP4 BRAP ZNF287 PKNOX1 GARIN3 SEC31B TSPAN9 CD79A LRRN4 NANS QSOX2 GLS MAPK8IP1 TAFA5 LIF IL3RA KCNJ5 ATOSA PEF1 IFI44L CCAR2 ZNF197 PLXNA1 PHACTR2 CACHD1 FGFBP3 GDF2 VPS33B IRF1 CARNS1 PAK2 ZNF662 RAB4B CLK3 CLIP3 PALLD BLVRB OTUD1 HMGN4 MAPK1IP1L PCBP2 GSG1 KLHL28 AVPR2 HNF4G BTBD17 PGD RBFOX2 SPACA4 HS2ST1 TIAM2 FARP2 CYFIP2 HACL2 MAP1LC3A PPP2CB PITX3 ARHGAP33 SLC35G2 TONSL RSBN1L DNM3 OR51B5 ADRA1B NAA11 SLC66A3 FUBP3 RNF121 DHPS TMEM248 CALCR SPON2 ANGPT4 ZKSCAN4 TGDS UTY PRUNE2 S100A11 TRIM31 CHRM1 CASQ2 CASKIN1 TIA1 NFYB GLI4 OR2J3 SPHK1 AGTRAP TAPT1 SOS1 LRRC37B SS18L1 SMC2 TGM3 RIPK1 DFFB SORBS3 ZFP37 YTHDF2 MYBBP1A MT1HL1 RAB40A GUCY2D SQSTM1 ASIC4 NOP10 TAF1L CDHR5 SLC35E1 INSRR ABCG4 VSIR MEX3A BOD1 RHEBL1 F13B FTCD SH2D3A STAP1 YWHAB TAL1 CAND1 SCARB1 ZSCAN9 BRD8 SFN YPEL1 ARPC2 RPL3L DKK3 GALNT2 STARD8 ZNF765 XPNPEP2 CEP295 MED19 PPIH TGM2 MUSK SOCS5 MADD SAA4 SPACDR SMAD6 ATP6V1B2 PSMD2 TNFRSF1A ANKFY1 ZNF524 FUT6 CDC25C FAM174C ANK1 RTF1 AADAC ZNF589 LYZL4 TCEA3 PSMC6 CACNG7 CTSL C18orf54 LARP4B FKBP15 DUSP26 SSTR3 GTSF1L LHX1 ATXN3 TOP3B SEC14L4 GNS DNAJC28 ST8SIA3 DDX60 DLGAP5 POU6F2 RAB15 PON3 LSM3 TCEAL4 BRICD5 FBXL7 BMP2K COMP RALGAPA1 LMNTD2 ZNF302 KCNJ15 CARD14 TCF15 CYSLTR2 LENG8 ZNF789 IKZF3 LRRC8E CDK5RAP1 ZNF136 NR1I2 TRAM1 PCDH12 NOL4 PIGL SLIT2 MUC17 GFER ACVR1B PRR3 SPPL2B MYBPC2 TM4SF5 PRSS33 STK38 LMF2 ZNF442 CHD1L TMEM88 CIZ1 FANCD2 SUN2 WRAP53 NEXN PNLIPRP2 BRD9 NDC80 RAB6A EXOC3L4 SMAD2 ANKRD24 VPS13A DDX52 KCND3 NADK LPAR4 TPSD1 BPTF ZNF771 KRT75 GGPS1 PAX5 UPK1A GPM6A HOXC12 PHACTR4 RPS24 NOP56 MLC1 PC KAT7 KDM3B RHOC TGFB2 UNK PUM1 MMP25 TMEM25 EPHX3 SERP2 THYN1 NKTR DLL4 STKLD1 SELENOM CIAO3 ABHD16B GZMK PRPF6 SORBS1 BTF3 ZNF470 TOMM70 CSDE1 AHCYL2 PRPSAP2 HSF1 GCN1 RGS9 APC PRPS2 HBZ TUBB6 TMEM176B VAPB PTMA RBL2 CFAP410 DCST1 POLD1 FBXO5 KIAA1549 OGA TBC1D10B NPHS2 SLC25A53 EPRS1 SELENOW S100A4 XAB2 GP2 FXYD2 BASP1 RCC1 ZDHHC22 CALD1 PTCRA MAT2A FAM162A DYRK1A EPSTI1 ZSWIM3 NOX3 IGL SETDB1 TMPRSS2 CNOT12 SLC25A47 RUSC2 DNAJC6 OSBPL8 PLEC RSPRY1 CCNG2 ASMT CYP2A6 KRABD5 RASSF1 C20orf141 WWTR1 NPTXR TFIP11 TRPT1 ETV1 FSCN3 CD8B PLAT PI15 HTR6 EDA MPL CLCN7 CUL5 LYPD4 LPCAT4 GNRH2 NOAZFP TSLIG1 PDHX ATP13A4 TLE1 PRRC2A USF3 CSGALNACT2 KCNK10 UBA5 STON1 SHARPIN DPP6 GNA11 PAPPA2 ADAMTS10 SPAG4 PIGP KDM2A KASH5 RTEL1 TNIK CMKLR1 RAB26 MC1R SLC6A13 IGFBP4 NME4 INTS4 HDHD5 NCR1 GART PRPF38A WAS DNA2 KLK4 PROX2 NFKBIZ ABCF2 MED23 BRD4 FBXL16 PHKG1 RBFOX1 MUC4 SMARCAD1 CRP AMOT DYNLT3 CPSF3 NPAP1 PRSS55 GNAI2 GDF3 THRB PAX7 INKA2 ARHGEF6 DOLPP1 THNSL1 MICOS10 TAOK1 VPS72 MED15 TMEM61 CNOT1 LHB TRIM62 DNAAF8 CREB1 MUC2 SLC33A1 GJB2 SGO2 TRIM52 PPP2R2D FGF21 MKI67 MAPT RIN3 SIPA1L3 ARHGAP15

Column: 41419_2023_5788_MOESM3_ESM.txt--Unnamed_213
Caption: on five independent GBM expression datasets for all the human TFs [33] (Supplementary Table **S2**)  Supplementary Table S2
Genes (613): SERTAD3 ZNF281 CTCF ANXA11 RHOT1 SNAPC5 IL17RC DPH2 MAP3K11 JMJD1C PEG3 TP63 KISS1 KLK5 B3GNT6 SH3PXD2B NALCN INSL3 WWP2 CHAMP1 DMC1 ULK3 SNRPD1 YIPF3 GCKR RNMT KIF1A CTTNBP2NL NAP1L5 CABP4 CLK2 PURG SYT17 CYP4A11 RANGRF PEX14 DIPK1B NFE2L1 MUC5AC SLC16A9 CA12 RWDD3 BPIFB1 POLR3A NDFIP2 LYRM1 AASDHPPT ADRA1A TRAPPC13 CEP76 PCDHGC5 RAD50 RBM26 CREB3L4 POMT1 CALR EGFR SSUH2 TAF4 RUNDC1 DNAH7 COL18A1 CEP89 NYX NCAPH2 SLC2A1 CHML BMS1 KIF17 TMBIM6 SPMAP2 NEU3 KRAS TRIM13 CLK4 SPPL2B QTRT1 TFAM SLC2A4RG CC2D2A VPS33B DNA2 SLC25A23 TMEM68 CGN NPPC SIGLEC10 GNG12 BEST3 CFAP74 GRIN2D LDLRAD4 BPTF SUMO1 LIM2 GFRA4 EDRF1 KRT14 AKAP8L TOM1L2 PDE6G GNAO1 DUX1 STMN4 BBOX1 KLF5 SCAF11 SENP6 TRMT1 NT5DC2 MUC5B RIPK4 TGFB3 FCAR RALGPS1 SLC35F5 PQBP1 LENEP PTPA KRT9 HCFC1 HSP90B1 ST6GALNAC5 IFI30 GON4L MAGEA1 TATDN2 TNIP2 DAPK1 ADPRH ATP5MF PAXBP1 RPS3 MTMR14 SELENOW RIMBP2 TNPO3 CSK CDH8 PRIM2 SETD1B TIPARP HUWE1 DDIAS HCRTR1 NFAM1 RAPGEFL1 B9D1 ZNF567 TTC3 OR3A3 CAP1 DAZAP2 VPS45 HPS5 VPREB1 KCNH1 TASOR ZNF24 KCNK1 COIL ARMH4 FGF12 TP53INP1 GNAL SASH3 PTPN18 PCSK1N SCAPER SMAD5 SMG8 TRIM48 TLR8 NBPF10 CD99 C6orf62 ANKAR SLC5A5 STAB2 MTNAP1 GPR135 JUND PROSER3 ATAD3B PCDHGB5 MSLN PLA2G5 AHI1 C20orf96 KDM4A PODXL PLAU FAM241B ADRA2C ACSM1 UBE3B GOLGA4 LRRC66 NOC3L ZNF800 PRDM11 CSGALNACT2 EIF4ENIF1 ISCU C2CD2L VEZF1 CSNK2A1 GARIN4 SLC43A3 GSPT1 ARL13B ZNF280D FABP1 MYBPC2 GXYLT2 SEMA7A CD40LG SLC15A3 DCTN4 CHRND ZNF551 ETF1 CEP95 ANO10 DEPDC5 GPX5 DRC9 ANAPC2 LDLR PALM2AKAP2 NGF DDX55 TMEM250 RSPRY1 SOCS1 POMC UPK3B SLC6A7 P3H2 GTF3C2 PTPRJ DHRS2 LDHA CTLA4 NRL GNRH2 CLDN14 GUCY2D CACNG2 POLDIP2 MAPK13 MYO1F PTK7 TRMT61A PAK5 CADM3 DMRTA2 ZC3H4 PUS3 FGG ZBTB48 TMEM207 SLC6A3 UBXN1 ZNF10 RBM12 SLC43A1 ADAMTS15 SLC25A27 PNPT1 PTGER1 CUL3 SALL3 PPP4R2 SULT4A1 MST1R MAP2 STK24 SEC11A KRTAP4-2 RPUSD2 STRAP ZNF358 KHDC4 TBL2 ATP2B2 RCE1 ZNF793 NR1I2 LIME1 EIF3I MS4A1 FGF18 KIAA0319 RBBP8NL MYH3 METTL13 THSD4 LTA MPO LIN7B POLE ZZEF1 FHIP2B UPF1 XPNPEP1 RFX4 RBM4B ARHGAP31 ASIC3 CCDC32 RETN TEX29 ATP6V0A2 NLRP9 CARD9 CRLF1 MASP1 C10orf88 SHROOM1 PGM5 PAIP1 NAA50 SYNPO ZNF629 MED26 EBI3 DNAJC27 PTTG1IP POLR2H CHAT FSTL4 SLC35A3 SARM1 CFDP1 LGMN MELK THEMIS2 ACTRT2 SEC14L5 SPACA4 FGF13 SLC52A3 CTNNA3 PNLIPRP2 GPT GOLGA1 PIGF S1PR4 SCN3A RUNX1 MEX3D RAD1 TNK1 LRRFIP1 ZNF469 SHFL PVR IGFBP6 KAT7 RTN4RL1 CREB3L2 DUOXA2 GP1BA RALY CASP9 ZNF324B ZC3H7B NDRG2 SQOR BPIFA1 NPHS2 C1orf116 ZNF462 GLP1R RNF133 IGLL1 PDHA2 BCL9L BNIPL FAM177A1 ZNF34 RAB30 TSKS GPAM EVI5 DYNLT3 FDPS LRIG1 NR6A1 PABPN1 CA5B APRT KIAA0408 LRTM1 KLK13 MYH11 CNOT6 ZNF805 GALNT3 FAM13C RASGEF1C DNAJC28 CD79A CCNG2 IGLON5 TCL1A FGF8 AMACR TYW1 HLA-E TLE6 SLC1A1 ECD PYY SLC49A3 DNLZ AQP7 DDX52 CD58 GPR6 ATM MAFK NUDT15 BSND IRGC KRTAP10-11 PLD2 SMC1A COX6B2 ZBED4 KCNJ5 TRAPPC14 GIGYF1 TCEAL9 MYL11 POU2F2 KLF12 CYP2A6 GNG4 SLIT3 ZDHHC23 ZCWPW1 HSD17B1 NCAPG2 RBM3 TSC2 FANCG HBE1 FAM171A2 RPL7A SSX5 NUTM1 CARD10 TMEM97 EGLN3 SCYL2 TBC1D13 BTN3A2 IL25 RNF17 GSX1 RARG THBS1 DDX28 THTPA ZNF337 FN1 ATP5MC2 ANXA1 ATP13A1 MRPL28 MMP2 TAF5L CD209 RPP25L CDH16 PNLIPRP1 PJA2 SRP68 MYOZ2 MIA SACK1A MEDAG EXT1 GPRC5D HABP2 CLN6 NIP7 CDH10 PICK1 ATP8A1 CA1 MTMR11 PATL1 ABCG4 TRMT5 RETREG1 RTL9 TENT5A TMBIM1 LUC7L3 SRSF2 LILRA5 SLC13A4 PEX3 PARP11 CNOT4 SH3BP4 MPST ZMIZ1 TM9SF1 BATF3 CHRNA2 CFAP69 RNF39 PGRMC2 MRFAP1L1 UBE2Z AGFG2 GPR3 APOC4 HDAC5 BRD3 SARDH RNF41 SNX5 KCNMB2 TMEM174 IL4 RBMS1 ZNF136 INS ARMCX4 TDP2 ZNF610 EPHX3 SCP2 GABRQ TMEM127 LAMC1 ATL3 FNDC8 PAX7 TSLIG3B S100A13 TLE4 NPAT TNS3 SCO2 GDAP1L1 IRF7 ALOX5 MRPS18A ELAVL1 DRC12 SLC29A2 WSB1 CEP57 MFF PPP6R3 CSRP3 PCSK9 GHRH ZNF480 TCAP SLC2A10 KRT15 MLLT10 CAPN13 RSRC2 LIMS1 NADSYN1 PSME3 ADH6 LPGAT1 CCDC93 SEC23B SHPRH KPNA5 HTATSF1 ENDOG MTDH PM20D2 ZSWIM6 EXOC6 CYBB CCDC22 RAB5C RPN1 ANP32A MPPED1 FOLR3 RAP2A HSBP1 TNNI3 ABCB8 LMNB2 TMEM169 MS4A6A UNC79 OXR1 DRAM1 TIGD1 CHMP1A OVOL2 TCF3 EXOSC4 SCAI GUCY1A1 ST6GALNAC4 SUMF1 DRP2

Column: 41419_2023_5788_MOESM3_ESM.txt--Unnamed_214
Caption: on five independent GBM expression datasets for all the human TFs [33] (Supplementary Table **S2**)  Supplementary Table S2
Genes (613): CHIT1 AP1M1 HSP90B1 STAT4 SCGN CFB SORBS3 PDCD7 ZNF239 HOOK3 ARMCX4 DLGAP4 EDN2 GPR31 GARIN6 CYP2S1 PRPF40A ODAD4 SYVN1 TNPO2 SLC13A2 FAM13C DPY19L4 GPR21 GPR19 CHST9 HOXD1 GJA4 CSTA HSPE1 ICMT ZNF485 SULT2B1 P2RX6 PI4K2B CSHL1 SLC17A2 SLC6A8 PGAM5 ARHGEF18 TMEM209 KREMEN2 SUOX CHERP NLRX1 SHB MS4A7 SLAMF8 MRPL41 ATP7A LPIN3 ATN1 SLC44A4 CD24 PFAS XPO7 FGF21 ACSM5 WDR90 TGDS MAT1A GPM6B VAMP1 ANKS6 GP2 CEACAM1 DENND2A NOS1AP LY96 OR10H2 PLD3 GOT1 KLK1 MGAT4C PAPSS1 HAO2 ZNF385A TNK1 CDC5L TSSK3 PTH1R DRC4 PHF3 GYPB ROR2 THBD CPNE7 TFAP2C PROC NFKBIZ CARD10 OPRD1 SNX9 CAPRIN1 EIF5B DHRS3 GP9 ATM COA5 H2AC25 KCNH1 NOVA2 GPR25 NONO TMEM184A SIPA1 ITIH3 MYH6 YIPF5 DCSTAMP ZNF331 IKBKB ETHE1 DDX24 RDH16 CBARP SPRY4 MEAK7 P2RY11 KRR1 ZNF319 ZNF706 DRAM1 IL4I1 PIK3C2A USPL1 ZKSCAN2 USP53 APOBEC1 NSUN6 OPRM1 WASF2 PAX8 GARRE1 NMD3 GAK TRIM54 HDAC6 SERPING1 GRK2 TNFRSF1B ADRA2C ZSCAN32 BNIPL ZBTB48 MINDY3 EXOC3L1 RAD54B PTER GRPEL2 PDE4C EDNRB ASGR2 OPTC ARMCX2 COL6A1 OTULIN DHX9 PCOLCE MROH2B PTGDR HUNK TRIM37 INF2 MED21 DPP7 ADAMDEC1 MMP9 PAM DNAJC14 IKZF2 CCNP NKIRAS2 KIF19 FNDC11 UBA1 MYCT1 PDZRN4 TRDMT1 DYNC2I2 BRF1 LYPLA1 FAM110B P3H1 CREB3L4 NR6A1 SIN3B PRLH ALDH1B1 PAICS IGFALS DND1 SLC6A6 SEC24D ZNF763 CRYBB2 GPT NT5M DSCAM NPNT CBX7 VEGFB ZCCHC2 CHD9 PRICKLE3 CDK16 RPS6KL1 SLCO2A1 DESI2 TLR5 PNPLA4 PPTC7 IGL ESRP2 ITGA2 FXYD7 TUBB3 YEATS4 RAP1GAP2 EPHX3 PRR16 SOX9 OSGEPL1 ZIK1 CXCR3 UBL7 TRIM33 MIS18BP1 HSPA13 TMEM97 ZBTB25 ANGEL2 SMUG1 PRDM11 MXD1 COQ10B FOXD3 NCK1 MC1R ZNF587 MTCL2 RPP30 PIN4 SAMD10 RAET1E NEUROD6 ITGA2B KCNG3 GIN1 HELB CASP4 CAPN5 GLUD1 ABCC1 ARL3 ASIC1 EDDM3A POU1F1 BTN3A1 SCN2B MATK TSC22D1 YTHDF1 CTSA EPHB3 GSPT1 ZNF140 FBXO11 KIAA0408 ZC3HAV1 VPS52 PDP2 METTL25B KRT13 CAMK1G CDH7 RNF126 ZSCAN26 PHEX LRCH4 BAZ1A ZNF100 NUAK1 TRIM25 ADRM1 ARMC8 POU3F2 RXRB EAPP SENP3 DRP2 SLC16A3 ENOX1 C22orf31 SHROOM2 FAM168B WDR25 SLC17A7 MTHFSD SEC22B ZBTB14 NELFE OR10H3 SCP2D1 GPATCH8 DEDD2 SARDH ANKRD26 GPR137 FAM47B SETD1B EBF4 RLN1 DUOXA2 PKNOX2 C1orf162 FOXA2 TMEM102 ARVCF CALU TGFBRAP1 GPX4 PCDHGA10 DECR2 PRUNE1 GFRA4 TJP1 TRIM7 ALDH7A1 KIFBP GLT8D2 ZC3H15 POU6F1 TNIP2 ZKSCAN5 PPP2CB IHO1 RAB25 CFAP45 IRF4 TTBK1 TAB1 WDR74 GLT8D1 HDAC10 MLXIPL SMIM3 PPP4R2 PIGR NRL C3orf70 NBEA INTS11 RNF123 PLA2G5 COIL PCDHB11 OTUD5 SBK1 CBLN2 DMKN ITPRIP MED19 LAMA5 MEP1A PDGFC NUCKS1 ASF1A FUT1 ZNF25 MAPK11 SH3YL1 GARIN4 RBM26 UBR7 SNX13 CDHR5 GNG4 RWDD2B DPH5 KCNK7 PLIN5 GORAB CCDC18 HYOU1 CEP112 PLAUR GRTP1 NOTCH2 CD53 SLITRK1 ZNF3 NMUR1 CYP4V2 BAZ2A ZNF585A TACC3 CKAP2L GRIK4 TONSL RTN4RL2 NDP ROPN1 ATP11A COL1A1 SPAG5 AMPD2 TOPBP1 PPM1B COX20 ZNF317 ALOX5AP TRPA1 EMILIN1 PPP2R5B AGBL5 FXYD4 SLC38A2 GABPA TMEM11 MCL1 NR2E3 CALCA TM9SF3 MASP1 SLC6A5 PACS1 DHX32 CKM GPX2 H1-4 PDCD11 ARF3 SLC39A5 PIP UBR5 CHRNA4 ZNF704 ATXN2L ELK4 TMCC2 COL14A1 ZNF805 GTPBP3 TCL1A LRRC4C ZMIZ1 ELOVL1 GABRB3 TXNRD2 GPX1 SFSWAP SETDB1 PTBP2 CSNK1E SOD3 SCAF8 MAPDA CRY2 ZNF432 ZNF91 MED13 NFATC3 SLC7A4 LFNG TMLHE PNN MTERF4 KCNK6 GRAP2 GGTLC2 ACTRT2 OR1A2 TMEM266 APBB1IP JADE3 KLF15 IL10RB PPP6R2 MID1 ZNF462 IQGAP1 DGKQ KRT17 FLYWCH2 HNRNPU MLYCD PRELP ZDHHC1 HYCC2 SDR39U1 ANO3 IQSEC3 UBE2G2 CAMSAP2 NTF3 GOLM1 CDSN AMHR2 PRELID1 PICK1 TNC CEP63 CA7 SAMD4A RHAG CCL4 KIF14 CCN6 HAND1 POLM SLC8A3 SLC2A10 TUBGCP4 GPNMB ANKRD17 AOAH MGAT3 KEL WASHC4 MINPP1 PTCRA SERP2 TSPAN1 IL23R ZNF827 ATP5F1D SCYL1 RBM6 KANK3 ZNF442 ADAMTS17 TMEM120A SLC1A7 NRG1 GPN3 CACNB2 KTN1 CYP1A2 PRUNE2 IRX5 ZNF439 CD79B NLK ACSM1 PCDHB5 SLC2A5 ABCA13 CUEDC1 ZNF500 ST6GAL1 GJB3 ASPG PLEC ZNF14 ARPC1B SECTM1 HEXD TCAP COP1 STIP1 NUP153 PNPLA2 ADH6 SRGN SPAG9 PRF1 ANKMY1 THRAP3 PELI1 RAB28 ZNF624 OXT KLK13 SH3BGRL PDLIM5 ADO NCR1 SLC30A1 PCDHGC5 S1PR4 ZBTB1 MACO1 RHBDL2 ABAT C4BPA PRSS50 DENND5A LRRFIP2 DDX19A THAP11 KIAA0040 UBXN2A CASP3 LRP10 CNNM2 PPP1R16B F13A1 CYP2A7 CREBZF SLAIN2 ZNF783 RREB1 RNF207 WDR48 ANAPC2 XDH CTBP2 PTPN21 DDX3X POMC CPNE9 R3HDM1

Column: 41419_2023_5788_MOESM3_ESM.txt--Unnamed_215
Caption: on five independent GBM expression datasets for all the human TFs [33] (Supplementary Table **S2**)  Supplementary Table S2
Genes (596): HFE ARHGEF10L MALL PMS1 USP29 RNF19B IL3 SV2B TESPA1 ATP6V0A2 FITM1 ARHGAP32 H6PD RFXAP OPN1SW PPP2R2B TRIM23 MAPK8IP2 BLZF1 CYP19A1 NNT TPSG1 TLR9 CASP8AP2 TIMELESS TLX3 DLG1 CDC6 PTGER2 GTSF1L SERPINA6 OCA2 CDH8 FNDC8 POLD4 TSTD2 KIFBP FEZF2 NXPH3 KCNS1 OR8D1 LGALS1 DEK INTS6 SLC24A2 H1-5 MROH2B SNRNP200 SLC9A2 GART PTPN18 TPPP R3HDM1 IFRD1 SARDH HTR4 C6orf89 FCER1G TTC33 WIPF2 SHH M6PR DAAM2 EPB41L5 FMN2 PLA2G2D ANKS4B INTS7 CWC25 ADRA2C GSTP1 SLC16A5 PIGV GUSB NKX3-1 TMEM158 GID8 TUFT1 DUSP3 CAST SCGB3A1 HIVEP3 ACSM3 JAK3 JAG1 RBM12B GOT2 UPF3A POU1F1 CRTC1 SHPRH PDE4C IL36A ST7 ZMIZ1 SLC35F3 KCNIP2 MRRF PRODH2 CD80 CHRNA3 UCN3 NAALAD2 SOCS6 B4GALNT3 CDH16 SPRY4 MMP13 RNF144A COX5A NAA10 SLCO4A1 PLOD1 NAP1L3 SMYD1 NEU3 SH3BGRL2 LGALS13 STX17 HDAC4 MAN2C1 HNF4A CCNB1IP1 POU2F1 RAD52 CD248 FNBP4 SRRT ARVCF EGFL7 SDK2 PRKCD SIX1 KCNC3 POLR2K IL10RB TUG1 CDC42EP5 RSPH6A COL6A2 RAB6A TASOR CASQ2 SNRNP70 CREBRF SLC13A4 GAST AP4B1 DPP9 MUC6 IQGAP2 MTRFR ZNF10 ARHGAP18 SLC2A13 ORM1 GNAO1 AIDA CACNG4 KRT23 ABO GNAQ FASLG FBXO24 ZNF319 RABEPK NLGN1 LIG1 NSMAF SLC1A5 WDR53 ILK PSMA1 GLUD2 CAV1 SMIM3 TOMM40 BSDC1 SALL3 POLG2 PLA2G2A PCDHGA1 DCHS2 MOSPD1 JAK1 RFWD3 CRB2 HAO2 NEUROG3 LTK GPR143 DNMT3B ZNF362 NSUN6 BCHE TLDC2 MC3R SHISA5 SLC27A6 BORCS6 FXYD3 TMCO6 AARS2 MARCKS SYF2 ELAC1 TENT4A MAGED1 KRT14 TBC1D8 RASAL3 FZD1 PAGE1 INTS9 TRAPPC8 LRRC59 ZNF107 SBNO2 PCDHGA8 SLCO1A2 MOB3C VCAN RFC5 PRM1 EEF2 CALD1 PSMD12 MXD4 TP53I13 UBE3A PIK3R1 ALX4 RAP2A ADGRG3 SPAG4 SMARCB1 NRDC TMX1 KRT81 ERCC3 HOXB2 PRICKLE3 ASB12 SOBP DHTKD1 ADRB3 PFAS DPT H1-7 TIA1 DMPK CABP5 TINAGL1 KPNB1 ZNF16 CD86 CA3 ABCF3 ZNF626 ZNF566 PSMB2 RNF103 TRPM6 ANKFY1 RAD1 CEP44 SPINT1 DIDO1 IKZF5 PMM2 ILF2 HCRTR1 MOGAT3 ABHD1 SIDT1 CCNT2 RAD21 NTN3 SIRPG TENT5A ANGPTL6 TRIM3 KLHL20 USP6NL SRGN PDCD4 CRYGC PSMB9 NUCKS1 TSPAN32 ENPP1 VPS13D RCN2 GFUS TRADD ATF7IP TMEM106A VIM PLEKHG5 FAM110A ZNF839 FOXN3 TINCR RCOR2 ESCO2 TAF4 NKIRAS1 ITGB3BP ZNF333 PRR19 GPR135 NADK SPATA31E1 CHRM4 UBE2W TPBG UBALD2 C22orf31 AP1G2 EPB41 CYP2A6 HAND2 ABCC2 PCTP KCNC2 ZFP64 ZNF678 PDS5A UCKL1 PNN MAPT TSPAN5 TECPR2 MSL1 UNC93A REXO2 DELE1 SASS6 ZBTB4 MXI1 STMN1 ASGR1 PEA15 BCAP31 COL26A1 ATP2B2 MYF5 CCNP TAB1 ISG20 ANKRD46 IER3 STAM MLANA ANGPTL7 GSPT1 ATRNL1 PIBF1 CLEC4C KLRF1 CEMIP2 PXN CACNA2D4 SOX18 NIPSNAP1 STH HGD SMAD5 ICMT PVR MRS2 ANXA13 TTC21A SLC28A1 NOS1 FHIP1B ACTL8 CEACAM3 PRKAR2A RNF185 RAF1 ASB3 SLC9A3 FAM47C ZNF232 KIF16B RRM2 BACH2 SEC14L3 ACSS1 PIK3C3 GIP BPIFA2 EPHB4 TPX2 CNNM4 UBE2A PRRT2 PFKFB1 DBF4B KHSRP LOXL1 SLC24A3 RUNX1 ARSD MAP4K5 EMP1 KLK12 PUS3 MDK ACTR1B ZNF177 ARPC1B BRSK1 CRYBB3 PTGIR SOX1 FOXM1 RBM8A SENP7 AGPAT2 SH3BP5 FNIP1 OBP2A TGM3 NR4A1 HDAC5 PRDM2 DTNB MNT SRPRA FPR1 KDM5B TEX10 BEX3 NRL SLC25A3 GNRH2 HBZ MVK ADAMTS3 CHRNA4 KRT222 RGS18 REC8 SLC7A4 DNAJB9 TASOR2 GRM4 BTRC BNIPL IFIH1 CSRP2 MAMDC4 CEP43 PPM1K NAE1 MYL4 SBNO1 MYO1B GRID2 ACSF3 TRIM10 TRIM38 BCL2L15 SCGB2A1 C3 HSD17B12 SESTD1 AIPL1 MATN4 ORC4 CDV3 SSUH2 BARHL1 ZNF507 CAPN3 NEB DHRS12 CEP104 KLRC4 VPS13B FCER2 CCDC22 EIF4G2 PPAN TOP2B LSM14A ARHGAP28 RHBDL3 GSTK1 EPS8L2 BAG5 IRAK1 ANKRD24 LIN9 ZMYM5 DRD5 OR10C1 ZNF25 PSMC2 XAB2 MXRA8 BBIP1 EFNA5 TNFRSF17 PRTFDC1 SEPHS1 GPR3 CLDN17 DOCK9 ARL8B NHERF4 ZFP14 DSCAML1 ARL14 XPNPEP3 SELL PAX4 ATP2B3 NUP54 CHTF18 SOX8 KMT5C ZBP1 ZNF800 SKP1 TMPO TREM1 ARHGAP30 CR1 NXT1 ZC3HC1 MS4A4A TMPRSS4 SLIT3 ATF2 PCDHGA3 MST1R CD63 RAB3C SEMA4D GRIN2B RNASE6 ELF4 NSD2 NFATC2 ACTB MCOLN1 ANXA5 OR6B1 KLF12 C2orf42 RBM39 EIF3B NUP50 FXN INTS3 TIPRL MBD5 RARS2 DOK6 ZNF711 BKGD SPTB SREK1IP1 DNALI1 FBXL16 GPX8 PTAFR TRPC4 FHIP2A ACAA1 RBBP8 C6orf47 LCMT1 PPP1R12A HTR2A CYP4A11 LAMC1 ABCB6 SLC1A2 PSEN2 ZNF408 PGD HMGB2 CLDN19 SPATA16 SEC24C MGAT5 FETUB STK11 CUX1 HMGB3 MCAT UBE2D2
